Paper: PMC6764950
Gene lists read by software from the paper's tables and supplementary files (Rummagene). Names were converted to human gene symbols, whatever the organism studied; row order is not kept.

Column: 41467_2019_12408_MOESM5_ESM.xlsx-Sheet1-Gene_names
Caption: coupled to tandem mass spectrometry (LC–MS/MS). A total of 545 proteins were differentially expressed (**1**)  Supplementary Data 1
Genes (498): AAAS, AAK1, AARS1, ABCB7, ABCF2, ABHD10, ABHD12, ACAA1, ACAA2, ACAD9, ACADM, ACADS, ACADSB, ACADVL, ACAT1, ACLY, ACOT8, ACOT9, ACP2, ACP5, ACSF3, ACTBL2, ACTN1, ACTN4, ADA, ADA2, ADPGK, AFG3L2, AGPS, AHCYL2, ALDH18A1, ALDH1B1, ALDH2, ALDH4A1, ALDH6A1, ANPEP, AP1B1, AP1G1, AP2S1, APMAP, APOBR, APOE, APPL1, AQR, ARAF, ARFGAP2, ARHGAP17, ARHGEF10L, ARL8A, ARSB, ATAD1, ATP5F1A, ATP5F1B, ATP5F1D, ATP5PB, ATP6V1A, ATP6V1B2, ATP6V1C1, BABAM2, BCKDK, BCLAF1, BIN2, CALR, CAND1, CARM1, CASP1, CBX3, CCAR1, CD55, CD63, CD74, CENPF, CES1, CFL1, CHMP4B, CHMP7, CKAP4, CKB, CLCC1, CLIC1, CLIC4, CLPX, CLTC, COLGALT1, COPA, COPZ1, COTL1, COX7C, CPM, CPT2, CPVL, CS, CSGALNACT2, CSRP1, CTNND1, CTSD, CYB5R1, CYCS, CYFIP1, CYP27A1, CYP2S1, DAD1, DCTN1, DCTN2, DDB1, DDOST, DDX17, DDX24, DECR1, DHODH, DHRS4, DHX40, DIAPH1, DLAT, DLD, DLST, DNAJC10, DNAJC3, DNASE2, DOCK10, DPM1, DPY19L1, DYNC1H1, ECH1, ECI1, ECPAS, EIF2B2, EIF4A1, ELMOD2, EMC2, EPB41L3, EPHX1, EPRS1, ERGIC1, ERLIN1, ERLIN2, ERP29, ERP44, ETFB, ETFDH, FABP5, FBP1, FDXR, FECH, FH, FKBP15, FLNA, FLNB, FLOT1, FN1, FRMD8, FTH1, FTL, FUCA1, GCDH, GGH, GK2, GLG1, GLOD4, GLS, GLTP, GLUL, GM2A, GNPAT, GOT2, GPAA1, GPC4, GPD2, GRN, GSDME, GSTP1, GTPBP4, H1-5, HACL2, HADHA, HADHB, HDHD5, HDLBP, HERC4, HEXB, HIBADH, HIBCH, HIP1, HK3, HLA-DMB, HLA-DPA1, HLA-DQA2, HLA-DQB1, HLA-DRA, HNRNPH2, HSD17B10, HSD17B4, HSDL2, HSPA4, HSPA5, HSPA9, HSPB1, HSPD1, IARS1, ICAM3, IDE, IDH2, IDH3A, IDH3B, IDO1, IER3IP1, IGF2R, IGFBP3, IL1B, IPO5, IQGAP1, ITGA5, ITGAM, ITGB1, IVD, KIAA2012, KIF5B, KYNU, L2HGDH, LACTB, LAMTOR3, LANCL2, LARS1, LGALS12, LGALS3, LILRB4, LMAN1, LSM3, LSM6, LSS, LTF, LYN, LYPLAL1, MAN2B1, MANF, MAP2K6, MAU2, MAVS, MCCC1, MCCC2, ME2, MED14, MED24, METTL9, MGAT1, MGLL, MGST2, MOGS, MPEG1, MPO, MRPL1, MRPL4, MRPS22, MRPS27, MT-CO1, MT-ND1, MT-ND2, MT-ND5, MTCH1, MTX2, MVP, MYCBP2, MYH14, MYH15, MYH9, NAGA, NAGLU, NAIP, NCEH1, NCLN, NDUFA10, NDUFA8, NDUFB3, NDUFB8, NDUFS1, NDUFS2, NDUFS3, NDUFS8, NDUFV1, NME3, NOP9, NPEPPS, NRDC, NTPCR, NUCB1, NUCLEOLIN, NUDT3, NUP133, NUP188, NUP42, NUP54, NUP62, NUP85, NUTF2, OAS1, OAS2, OSBPL8, OTULINL, OXCT1, P3H1, P4HB, PABPC4, PADI2, PANK4, PCCB, PCYOX1, PCYOX1L, PDE12, PDHA1, PDHB, PDIA3, PDIA4, PDIA5, PDIA6, PDPR, PDS5A, PDS5B, PECAM1, PEF1, PEX16, PFAS, PGAM1, PGLS, PHB1, PHB2, PHGDH, PI4K2A, PIGK, PIGS, PIGT, PITRM1, PLA2G7, PLAUR, PLBD2, PLCB2, PLCG2, PLD3, PLEC, PLOD3, PMPCA, PMPCB, PNN, PNPT1, POFUT1, POLR2A, PPIA, PPID, PPOX, PPP2R5D, PRAM1, PRCP, PRPF8, PSAP, PSMB2, PSMD9, PTGES, PTGES3, PTGR3, PTPMT1, PTPRC, PYGL, RANBP1, RANBP2, RB1, RBM10, RCN1, RDH11, RGS14, RNF13, ROCK1, RPL12, RPL19, RPL29, RPL30, RPN1, RPN2, RPS10, RPS12, RPS14, RPS15A, RPS25, RPS5, RUVBL2, SACM1L, SAMM50, SCARB2, SCCPDH, SCPEP1, SDCBP, SDHA, SDR39U1, SEC31A, SEC62, SELENOO, SEMA6B, SERPINA1, SERPINA3, SERPINE1, SF3A1, SF3B1, SF3B2, SF3B3, SFPQ, SFXN1, SFXN3, SGPL1, SGSH, SGTA, SH3BGRL, SH3BGRL3, SHMT2, SIN3A, SKP1, SLC25A10, SLC25A13, SLC25A24, SLC27A3, SLC27A4, SLC67A1, SND1, SNRNP200, SNRPD2, SNRPD3, SNRPF, SOD2, SPTBN1, SPTLC2, SQOR, SRC, SRRT, SRSF3, ST3GAL1, STAG2, STAT5A, STAT5B, STOM, STOML2, STT3A, SUCLA2, SUCLG1, SUCLG2, SUN2, SYPL1, SYVN1, TANGO2, TAPBP, TBCD, TBXAS1, TEX264, TGM2, TIA1, TIMM50, TLN1, TM9SF4, TMED5, TMEM165, TMEM167A, TMEM43, TNFAIP2, TOMM40, TOP1, TOP2B, TOR2A, TPP1, TPP2, TPT1, TRAM1, TRAP1, TRAPPC11, TRIM22, TUFM, TXNDC5, UBA1, UBE2Z, UFC1, UGDH, UNC93B1, UPP1, UQCRB, UQCRC1, UQCRC2, USO1, USP3, USP7, USP9X, VAMP7, VCL, VCP, VDAC1, VDAC2, VDAC3, VIRMA, VNN2, VPS13C, VPS29, WIPF1, XPO1, XPO4
